Source: Rummagene, which extracts columns of genes from supplementary tables. Genes are given as human symbols even where the study used another organism, and not in the table's order.

Genes (17): ARID1A, ASXL1, ATRX, BRAF, CDKN2A, EGFR, HNF1A, KRAS, NF1, NFE2L2, PIK3CA, PTCH1, RAD50, RB1, RUNX1, SMARCA4, TP53
Column: mmc2.xlsx-S5_Oncomine_Var_Baseline-Unnamed_10

Genes (6): HNF1A, KRAS, NF1, PIK3CA, RB1, TP53
Column: mmc2.xlsx-S5_Oncomine_Var_Surgery-Unnamed_10

Genes (174): ABL1, ABL2, ADAMTS20, ADGRA2, ADGRB3, ADGRL3, AFF1, AFF3, AKAP9, AKT3, ALK, AMER1, APC, AR, ARID1A, ARID2, ASXL1, ATM, ATR, ATRX, AXL, BCL10, BCL11B, BIRC2, BIRC3, BRAF, BRIP1, BTK, CARD11, CBL, CD79B, CDH1, CDH20, CDK12, CDKN2A, CILK1, CMPK1, COL1A1, CSF1R, CSMD3, CTNNA1, CYLD, DCC, DDR2, DICER1, DPYD, DST, EGFR, EP400, EPHA3, EPHA7, EPHB1, ERBB3, ETS1, ETV1, EXT1, EZH2, FANCA, FBXW7, FGFR1, FGFR3, FGFR4, FH, FLT1, FLT4, FN1, FOXO1, FOXP1, GATA1, GATA2, GATA3, GNAQ, GRM8, GUCY1A2, HCAR1, HLF, HNF1A, HSP90AB1, IGF1R, IGF2, IGF2R, IL6ST, IRF4, IRS2, JAK1, JAK3, KAT6A, KAT6B, KDM5C, KDM6A, KDR, KEAP1, KMT2A, KMT2C, KMT2D, KRAS, LPP, LRP1B, LTF, MAFB, MAP2K4, MAP3K7, MAPK8, MPL, MTOR, MTR, MYCN, MYH11, MYH9, NBN, NCOA1, NF1, NFKB2, NIN, NOTCH2, NOTCH4, NSD2, NTRK1, NTRK3, NUP214, NUP98, PAK3, PARP1, PAX3, PBX1, PDGFRA, PDGFRB, PIK3C2B, PIK3CA, PIK3CG, PIK3R1, PKHD1, PML, POT1, PPARG, PPP2R1A, PRKDC, PTPRD, PTPRT, RAF1, RARA, RB1, RECQL4, RHOH, RNF213, ROS1, RUNX1, RUNX1T1, SAMD9, SDHA, SDHB, SETD2, SF3B1, SMAD4, SMARCA4, SOX11, STK36, SYNE1, TAF1L, TAL1, TBX22, TCF12, TCF7L2, TGM7, TLR4, TLX1, TNFRSF14, TP53, TRRAP, TSHR, UBR5, WRN, WT1, ZNF521
Column: mmc2.xlsx-S5_TMB_Somatic_Var_Baseline-Unnamed_17

Genes (38): ABL1, ALK, AMER1, ATM, AURKA, BTK, CD79B, CSMD3, DCC, DPYD, DST, EPHA7, FGFR1, HCAR1, KAT6B, KDR, KEAP1, LPP, LRP1B, MAGI1, NCOA2, NF1, NTRK1, PIK3CA, PIK3CG, PKHD1, PPARG, RB1, RNF213, SMARCA4, SYNE1, TAF1L, TCF12, TCL1A, TNFRSF14, TSHR, ZNF384, ZNF521
Column: mmc2.xlsx-S5_TMB_Somatic_Var_Surgery-Unnamed_17

Genes (27): ALK, APC, ARAF, BRAF, CTNNB1, EGFR, ERBB2, ESR1, FBXW7, FGFR2, FGFR3, GNAS, HRAS, IDH2, KIT, KRAS, MAP2K1, MET, MTOR, NRAS, PDGFRA, PIK3CA, PTEN, RET, ROS1, SMAD4, TP53
Column: mmc2.xlsx-S6_ctDNA_mutations-Gene

Genes (21): APC, BRAF, EGFR, ERBB2, FBXW7, FGFR2, FGFR3, GNAS, HRAS, IDH2, KIT, KRAS, MAP2K1, MET, MTOR, PDGFRA, PIK3CA, PTEN, RET, ROS1, TP53
Column: mmc2.xlsx-S7_Emerging_Mutations-Gene

Paper: PMC11519011
